Source: Rummagene, which extracts columns of genes from supplementary tables. Genes are given as human symbols even where the study used another organism, and not in the table's order.

Genes (11): ADAM19, BACE1, CDK5R1, GRIN1, GRIN2A, IRAK3, MAPK9, MAPT, NOS1, PRKN, RTN4R
Column: pone.0126423.s004.xlsx-table_S4_-_IPA_targets-Target_gene
Caption: (miR-335) and mTOR, TARDPB (miR-100) as targets of our deregulated miRNAs from set A (**S4 Dataset**)  In-silico predicted mRNA targets of miRNA biomarker from set A and B.MiRNA targets were predicted in silico by using the microRNA target filter tool implemented in Ingenuity Pathway Analysis (IPA) (Ingenuity Systems, www.ingenuity.com). Set = array set, target gene = predicted target, confidence = prediction confidence, pathway = related biological pathway.(XLSX)  Click here for additional data file

Paper: PMC4439119
